Paper: PMC5501658
Gene lists read by software from the paper's tables and supplementary files (Rummagene). Names were converted to human gene symbols, whatever the organism studied; row order is not kept.

Column: pcbi.1005628.s003.xlsx-Foglio1-gene
Caption: of 223 pathogenic (MITOMAP), 5 non-pathogenic (MITOMAP) and 636 (non-overlapping dbSNP) neutral variations (cf. **S1 Table**)  Training set of 864 variants with known pathogenic impact.(XLSX)  Click here for additional data file
Genes (13): MT-ATP6, MT-ATP8, MT-CO1, MT-CO2, MT-CO3, MT-CYB, MT-ND1, MT-ND2, MT-ND3, MT-ND4, MT-ND4L, MT-ND5, MT-ND6
